Gene lists read by software from the paper's tables and supplementary files (Rummagene). Names were converted to human gene symbols, whatever the organism studied; row order is not kept.

Genes (455): ABCA1 ABCA3 ABCD3 ABHD17B ACKR3 ACSL4 ACSL5 ACVR1B ADAM33 ADAMDEC1 ADCY7 ADGRA3 ADORA2A AGPS AK1 ANKRD13A ANXA11 AP1G1 AP1M1 AP2A2 AP2B1 APAF1 APBB1 APOB APPL1 APRT ARHGAP1 ARHGDIA ARMC8 ARPC3 ARPC5L ASPM ATL2 ATP1B1 ATP5PD ATP5PF ATP6V0A2 ATP6V0D1 ATP8A1 ATRN AVEN B2M BANF1 BCAP31 BLTP1 BOK BPNT2 BROX BTBD1 C1GALT1 CALCOCO2 CALR CAP1 CAPN14 CASKIN2 CCDC66 CCL4 CCNA1 CCR5 CCR7 CCR8 CCR9 CCT6A CD151 CD40LG CD79B CD81 CD99L2 CDH6 CDS2 CERK CERS5 CFLAR CHKA CHMP5 CHST15 CHST7 CHSY3 CIT CLIC2 CLUH CMIP CMPK2 CNIH2 CNKSR1 CNNM4 CNOT1 COX7C CPA2 CPSF7 CSNK2B CTPS2 CTSD CTSH CTSK CTSS CUL1 CXCL8 CXCR1 CXCR5 CYCS CYSLTR1 DAGLB DCBLD2 DDX6 DENND11 DGCR2 DHCR24 DHODH DHRS7 DNA2 DNAJA4 DOCK2 DRAM1 DSP DYNLT1 ECD ECE1 EEF1B2 EEPD1 EFL1 EIF5A2 ELOC ELP1 ENPP2 EOGT EPB41 EPHX2 EPRS1 ERAP1 EVI2A EXOC2 EXOC5 F2RL1 FAR1 FGFBP2 FKBP14 FMNL1 FNDC1 FRAS1 FRS2 FTH1 GABARAPL2 GAPVD1 GAR1 GDPGP1 GEMIN5 GET4 GFRA1 GIMAP6 GKAP1 GLCE GLE1 GLMP GLT8D1 GMPR GNA13 GNS GOLGA7 GOLT1B GOSR1 GPATCH8 GPR137B GPR183 GRAPL GRB2 GRIK3 GTF2H2 HERC2 HGS HGSNAT HK1 HMOX2 HNF1A HNRNPA2B1 HNRNPU HSPA4L HSPA5 HSPD1 HSPH1 HTRA1 IFI27L2 IFI30 IFNAR1 IFNGR1 IGSF9 IL21R IL2RB IL7R INO80 INPPL1 INSR IPO7 IQGAP3 IRF5 ITGA4 ITGAD ITSN2 JAK1 KCNH8 KCNK7 KIAA2013 KIDINS220 KIF3A KLHL6 KPNA3 KRTCAP3 LAMC1 LAMP2 LAMP3 LCP1 LGR4 LIPA LONP2 LPAR5 LPP LRIG1 LRIG2 LRP6 LRRC8C LRRC8D LTB4R LY75 MADCAM1 MAN1B1 MAN2A1 MAN2B2 MAP1LC3A MAP1LC3B MARCKSL1 MARVELD2 MEIKIN MFNG MGAT5 MICAL2 MINDY4 MME MMP13 MMP15 MNAT1 MOB3A MOSPD2 MREG MRS2 MYBPC2 MYH9 MYNN NAPG NAV2 NBR1 NCAPD3 NCOA4 NEK9 NFKBIZ NISCH NME1 NOP56 NOP58 NOTCH1 NOTCH2 NPC1 NPEPL1 NPR1 NRDE2 NRROS NSG1 NUP210 OASL OGFRL1 P2RX4 P2RX5 P2RX7 P2RY10 P2RY8 PARP14 PARP4 PCNX1 PDE3B PDIA3 PIK3C2B PIK3CG PLBD2 PLCXD2 PLD4 PLXNA1 POR POU4F2 PPIA PPME1 PPT1 PRADC1 PRDX1 PRKAR2A PRPF8 PRXL2A PSMA4 PSMC3 PSMD11 PSMD14 PSMD7 PTPRE PTPRJ PTPRQ PXMP4 QSOX1 RAB10 RAB14 RAB18 RAB1B RAB21 RAB2A RAB33B RAB35 RAB9A RAD23A RAD23B RC3H2 RCC2 RCN2 REEP3 RETREG2 RGMB RGS3 RHBDF1 RHOH RNASET2 RNF144B RORA RPL10A RPL3 RPL39 RPL7 RPS29 RXFP1 RYK SACS SCAMP4 SCFD1 SDAD1 SEC11A SEC22B SEC24C SEMA5A SEMA7A SEPTIN9 SERINC5 SERPIND1 SF3B1 SFT2D2 SGCE SLC15A4 SLC16A1 SLC16A10 SLC1A4 SLC23A2 SLC24A4 SLC25A24 SLC25A46 SLC26A5 SLC2A11 SLC30A4 SLC38A1 SLC38A2 SLC43A3 SLC47A1 SLC4A7 SLC5A6 SLC61A1 SLC9A2 SLCO1C1 SMIM7 SMS SMU1 SNX11 SORT1 SPART SRP9 SRPRB ST3GAL2 STOML1 STRA6 STX12 STXBP3 STXBP5 SUN2 SYNJ1 SYNJ2BP TANC2 TARS1 TARS3 TAX1BP1 TBC1D2B TBK1 THADA TIMP3 TLCD4 TLR4 TM9SF3 TM9SF4 TMED2 TMED5 TMED7 TMEM168 TMEM192 TMEM222 TMEM33 TMEM59 TMEM87B TMTC1 TMX3 TNFAIP2 TNFRSF18 TNIP1 TOM1 TOM1L2 TOR1AIP1 TOR4A TPTE TRAF1 TRAF3 TRAPPC12 TRAPPC5 TRIP11 TSG101 TTC39A UBA52 UBA6 UGCG UNC5B USP4 UXS1 VAMP7 VANGL2 VAT1 VAV3 VCL VIM VPS13C VPS16 VPS37C VTI1B VTN VWA2 WASF2 WASHC5 WBP1L WDR37 WDR82 XKRX XPNPEP1 XPO1 XPR1 ZBTB38 ZFR2 ZW10
Column: pbio.3001057.s018.xlsx-S4_2019_CVI988-Unnamed_2
Caption: Peptide ligands eluted from class II molecules isolated from bursal B cells from M11 chickens, infected with CVI988 in 2019.(XLSX)  Click here for additional data file

Genes (104): ABCA1 ABCF2 ABHD17B AK1 ANXA11 AP1G1 AP2B1 ARPC3 ARPC5L ATP6V0D1 ATP8A1 BTBD2 CAP1 CCR5 CCR8 CD81 CERK CHST7 CMIP COX7C CTSS CWC15 CX3CR1 CXCL8 CXCR1 CXCR5 CYCS DDX17 DNAJC9 DYNLT1 EEFSEC EVI2A F2RL1 FAM117B FBXL17 FTH1 GNS HDGF HMGN2 HNRNPA2B1 HNRNPH3 HNRNPM HNRNPU HSPD1 INIP IPO7 JAK1 KIF1C KRT9 LAMP3 LRRC1 MAN2B2 MARCKSL1 MARVELD2 MGAT5 MKI67 MNAT1 MORC4 MTMR2 MTPAP MYH9 NAPG NOLC1 NONO NOP56 NOTCH2 NUP153 OR5I1 PDIA3 PLD4 POLDIP3 POU4F2 PRADC1 PTMA QSOX1 RAD23A RC3H2 RETREG2 RPL13 RPL38 RPL39 RPS29 SCAMP4 SET SLC22A23 SLC38A1 SLC38A2 SMU1 SNAPC4 SOX1 SPATA20 SYNPO TMEM168 TMEM192 TOR1AIP1 TPTE TRABD2A TRPC5 UBA52 UBE2G1 VPS16 WBP1L WDR82 ZNF326
Column: pbio.3001057.s016.xlsx-S2_2019_uninfected-Unnamed_2
Caption: Peptide ligands eluted from class II molecules isolated from bursal B cells from M11 chickens, uninfected in 2019.(XLSX)  Click here for additional data file

Genes (270): ABCA3 ABCA8 ABCC2 ABCD3 ACOX1 ACSL4 ACSL5 ACVR1B ADGRA3 AMH ANGPT4 ANGPTL4 ANKRD50 ANXA11 AP1G1 AP2B1 APAF1 APOB APOC3 ARHGAP1 ARHGDIA ARHGEF6 ARPC2 ARPC3 ATP1B1 ATP2C1 ATP5PB ATP6V0D1 ATP8A1 ATRN B2M BCAP31 BMX BORA BRD3 BTG1 CACNA2D2 CALCOCO2 CAPN14 CCR5 CCR7 CCR8 CCT3 CCT6A CD151 CD40LG CD79B CD81 CELSR1 CIRBP CITED2 CMIP COG2 COG3 COL4A5 COPB1 COPS2 COX7C CTSD CTSK CTSS CXCR5 CYCS DAG1 DBR1 DCBLD2 DHCR24 DHRS7 DRAM1 DSEL DYNLT1 ECE1 ECT2 EEPD1 EFL1 ELOC EPB41 EPG5 ETS2 EVI2A FAM135B FAM234A FBN1 FGFR1 FHL1 FLVCR1 FTH1 GABARAPL2 GAPVD1 GET4 GFRA1 GLB1 GLMP GLT8D1 GMPR GNA13 GNAS GNS GPD2 GPRIN1 GPX2 GSS HERC2 HGS HGSNAT HNRNPA2B1 HNRNPU HSPA4L HSPA5 HSPD1 HSPH1 HTRA1 IFI30 IFNAR1 IFNGR1 IGLL1 IL21R IL2RB IRF1 ITGA4 JAK1 KCNJ3 KIF11 KIF5B KLHL6 LAMP2 LAMP3 LGR4 LMBR1 LONP2 LPP LRIG1 LRIG2 LRP5 LRRC8D LY75 LYN MAN2A1 MAP7D1 MAT2B MGAT5 MME MMP15 MPEG1 MSTO1 MTIF2 MXRA5 MYH9 MYO1E NAPG NBR1 NCF1 NEK9 NISCH NOP56 NOP58 NOTCH2 NPC1 NPEPL1 NQO1 NRROS NT5C3A P2RX4 P2RX5 PAPSS2 PCNT PDCD6IP PDCL PDIA3 PDIA4 PGAP4 PLG PPIA PPT1 PRADC1 PRDX1 PRPH2 PRXL2A PSMC3 PTPN11 QSOX1 RAB14 RAB18 RAB1A RAB21 RAB2A RAB5A RAC2 RAD23B RBM47 RC3H2 RESF1 RFX8 RGS11 RHOH RIOK1 RPL38 RPS19 RPS23 RPS29 RXFP1 RYK SAFB SCAMP4 SDCBP SEMA7A SERHL2 SFT2D2 SLC13A2 SLC16A1 SLC1A4 SLC25A11 SLC30A6 SLC35E2B SLC38A1 SLC38A2 SLC43A3 SLC61A1 SLC7A14 SLC7A6 SMCHD1 SNX5 SORT1 SPART SRP9 STK31 STOML1 STUB1 SYT1 TAF4B TAX1BP1 TBX4 TIMP3 TM9SF3 TMED2 TMEM132C TMEM14A TMEM168 TMEM192 TMEM260 TMEM38B TMEM59 TMEM79 TMEM87A TMX3 TNFAIP2 TNFRSF18 TNRC6B TRABD2B TRAPPC12 TRPC4AP TSG101 TTC39A TTYH3 UBA52 UBN2 UNC5B USP7 UST UXS1 VIM VPS13C VRTN VTI1B WASF2 WBP1L XKRX XPNPEP1 XPR1 ZC3H13
Column: pbio.3001057.s015.xlsx-S1_2018_RB1B-Unnamed_2
Caption: sample, with between 36% and 84% of a particular sample shared with other samples (**S1**)  Peptide ligands eluted from class II molecules isolated from bursal B cells from M11 chickens, infected with RB-1B in 2018.(XLSX)  Click here for additional data file

Genes (770): ABCA1 ABCA3 ABCB6 ABCC2 ABCC4 ABCD3 ABHD17B ACAA2 ACLY ACOX1 ACP5 ACSL4 ACSL5 ACTA2 ACTB ACVR1B ADAM10 ADAMDEC1 ADAMTS17 ADCY7 ADCY9 ADGRA3 ADGRG6 AGPS AHSG AIMP1 ALB ALDH7A1 ALDOC ALKBH4 ANGPTL4 ANO10 ANO5 ANP32E ANXA11 ANXA6 AP1G1 AP1M1 AP2A2 AP2B1 AP2M1 AP3B2 APOB APOC3 AQP10 ARAP2 ARFGAP3 ARFGEF1 ARFGEF2 ARHGAP1 ARHGDIA ARHGDIB ARHGEF6 ARID2 ARL1 ARL8B ARPC2 ARPC3 ARPC5L ASAH1 ASH1L ATAD5 ATF6B ATP1B1 ATP2B1 ATP5F1B ATP5PF ATP6V0D1 ATP8A1 ATP9B ATRN ATXN2L B2M B4GALT5 BACE1 BACH1 BAK1 BANF1 BCAP31 BCO2 BID BLTP3A BMPR1B BMPR2 BOK BRWD3 C5 CAB39L CACNA1E CALR CAMK2D CAND1 CANX CAP1 CAPG CAPN14 CAPRIN2 CAPZA2 CARMIL1 CASKIN2 CAV1 CCNY CCR5 CCR7 CCR8 CCT6A CD151 CD40LG CD44 CD74 CD79B CD81 CDC40 CDK1 CDK18 CDS2 CELF5 CEP295 CERK CERS2 CFL2 CHCHD6 CHDH CHM CHMP5 CHPT1 CHSY3 CIT CLASP2 CLDN15 CLIC2 CLSTN1 CLTCL1 CMIP CMYA5 CNDP2 CNN1 CNP COG3 COL6A1 COL6A3 COMMD10 COPB2 COX6C COX7B CPA2 CPN1 CRADD CREG1 CSGALNACT2 CSK CSMD3 CSNK1A1 CSNK1D CSNK1G2 CTDSP1 CTPS1 CTSD CTSS CTTN CWC27 CXCL8 CXCR4 CXCR5 CYB5A CYB5R1 CYFIP1 CYGB CYRIB DCBLD2 DDX6 DENND2C DENND5A DGKG DHCR24 DHRS7 DKK2 DNAJA4 DNAJB14 DNAJC13 DNAJC25 DNTT DOCK8 DPH6 DPYSL2 DPYSL3 DRAM1 DST DSTN DSTYK DYNLL1 DYNLT1 DYRK2 ECE1 ECI1 EDF1 EEF1B2 EEF1D EEF2K EEPD1 EFCC1 EFL1 EFR3A EIF4A2 EIF4G1 EIF5A2 ELMOD3 ELOC ENPP2 ENPP4 ENTPD1 EPB41L1 EPB42 EPHA2 EPRS1 ERAP1 ERC2 ERP29 ESCO1 EVI2A EXOC3L1 F2RL1 F5 FAABTP FAM135A FAM234A FAT3 FBLN2 FBN1 FBXO7 FHIP1B FLII FLNB FLOT1 FLOT2 FLT1 FLT3 FLVCR1 FTH1 FURIN FUS FYN FZD9 G3BP2 GABARAPL2 GALNT1 GALNT15 GALNT7 GAPVD1 GART GET4 GFRA1 GFRA3 GGA1 GGH GLG1 GLMP GLRX2 GLRX3 GLT8D1 GMDS GMPR GNA13 GNAI1 GNAS GNB1 GNL2 GNPTAB GNS GOLGB1 GOLT1B GOSR1 GOT1 GPATCH2L GPATCH8 GPC4 GPD2 GPI GPR137B GPR183 GPRIN1 GRAPL GRSF1 GSK3A GSN GSPT2 GSS GTF2IRD1 HACD1 HAVCR1 HCN3 HECTD2 HEPH HERC2 HGS HGSNAT HK2 HMGCR HMGN2 HNRNPA2B1 HNRNPD HOXB7 HSD17B4 HSP90AA1 HSPA4L HSPA5 HSPA8 HSPD1 HSPH1 HTRA1 HVCN1 IFI30 IFNAR1 IFNGR1 IFT54 IFT80 IGDCC3 IGDCC4 IGF2R IGSF9 IL17RA IL20RA IL21R IL2RA IL2RB IL2RG IL6ST INO80 IRF5 ISCA1 ITFG1 ITGA2 ITGA4 ITGAD ITGB1 ITGB2 ITM2B ITSN2 JAK1 JAM3 KANSL1 KCNQ3 KDELR3 KDM5B KIDINS220 KIF26B KLF11 KLHL6 KRT24 KYAT1 LAMA4 LAMC1 LAMP2 LAMP3 LAPTM5 LASP1 LCP1 LDLRAD4 LFNG LGALS8 LGMN LGR4 LHX1 LIPA LMBRD1 LMBRD2 LMNA LMNB1 LMOD2 LNPEP LONP2 LPAR5 LPP LRCH3 LRIG1 LRIG2 LRIG3 LRP12 LRP8 LRRC8C LRRC8D LRRCC1 LRRK2 LSG1 LY75 LYPLAL1 MACROH2A1 MADCAM1 MAML2 MAN1C1 MAN2A1 MAN2B2 MAP1LC3A MAP1LC3B MBTPS2 MCCC1 MCOLN1 MDGA2 MECOM MFAP3 MFF MFNG MGAT5 MIA2 MICAL2 MMP13 MMP15 MMP2 MNAT1 MOSPD2 MRPL35 MSL2 MVP MYBBP1A MYCBP2 MYH10 MYH9 MYL12B MYL6 MYLK2 MYO9B NACA NAGA NAP1L1 NAPG NBR1 NCAPG2 NCBP3 NCOA4 NCOA6 NCS1 NDUFV3 NEK4 NEK9 NEO1 NF1 NFYC NIBAN1 NKRF NMD3 NMNAT3 NOP56 NOTCH1 NOTCH2 NPDC1 NPEPPS NPHP1 NRP2 NRXN1 NSG1 NT5C2 NUCKS1 NUCLEOLIN NUDCD3 NUP133 NUP214 NUP85 ODC1 ONECUT3 OPHN1 P2RX4 P2RX7 P2RY10 PAFAH1B2 PAFAH2 PAICS PARVG PASK PAX1 PAXIP1 PCDHAC2 PCNX1 PCSK6 PDIA3 PDIA4 PGS1 PHC1 PHC3 PHKB PHLPP2 PI4K2B PIK3C2B PIK3CG PKLR PLA2G7 PLA2R1 PLBD2 PLCB1 PLD4 PLEKHA8 PLK1 PLOD1 PLXNA1 PLXNC1 PLXND1 PM20D1 PNLIPRP1 POFUT1 POGZ POLE2 POLN POR POSTN PPIA PPP1R13B PPT1 PRADC1 PRDX1 PRDX3 PRKAG2 PRRC2B PRXL2A PSAP PSMC1 PSMC5 PSMC6 PSMD11 PTBP1 PTGDS PTGR1 PTGR3 PTMA PTPRC PTPRE PTPRJ PTPRS PUM1 PWWP3B QSOX1 QSOX2 RAB10 RAB11A RAB14 RAB18 RAB1B RAB21 RAB2A RAB35 RAB5A RAB9A RAB9B RABEP1 RAC2 RAD23A RAD23B RAP1B RAP1GDS1 RB1CC1 RBMXL1 RC3H2 RCAN3 RCC1L RCN2 REEP3 RETREG2 REXO1 RFTN1 RGL4 RHOBTB2 RHOH RNF111 ROBO2 ROBO4 ROCK1 ROCK2 RORA RPL10A RPL29 RPL35 RPL7 RPL8 RPN2 RPS14 RPS19 RPS24 RPS27 RPS6KB2 RTN4 RXFP1 RYK S100A11 SARAF SAXO2 SCAMP4 SCN8A SDCBP SEC22B SEC23IP SEC24C SEMA3C SEMA4D SEMA5A SEMA7A SEPTIN6 SEPTIN9 SERPINF2 SERPINH1 SETX SFRP2 SGCE SHC3 SLC12A2 SLC12A4 SLC12A7 SLC16A1 SLC16A10 SLC17A8 SLC1A4 SLC23A2 SLC2A14 SLC35C1 SLC38A1 SLC38A2 SLC4A10 SLC4A4 SLC52A3 SLC6A11 SLC6A14 SLC6A6 SLC71A1 SLC7A11 SLC7A13 SLC9A2 SLC9A8 SMARCA2 SMARCC1 SMC3 SMIM7 SNRPB SNRPD1 SNTB1 SNX11 SNX32 SOBP SORCS2 SORT1 SOWAHA SOX1 SOX9 SPART SPINT1 SPPL2C SRP9 SRPX2 SSBP1 SSTR1 ST14 ST3GAL2 ST6GAL1 ST6GAL2 STAG1 STARD3 STOML1 STRIP2 STUB1 STX12 STX8 STXBP3 SUGP1 SYK SYNRG SYT11 TAP2 TARS1 TARS3 TAX1BP1 TBC1D2B TBCK TBK1 TCHP TCIRG1 TDRD15 TEX264 TGFB1 TGFB1I1 TGFB3 TGFBR2 TGS1 TIMD4 TIMP3 TKTL1 TLE3 TLN1 TLR4 TLR7 TM9SF3 TM9SF4 TMED2 TMED7 TMEM131L TMEM132A TMEM132E TMEM168 TMEM192 TMEM248 TMEM263 TMEM33 TMEM59 TMEM87B TMSB4X TMX3 TMX4 TNFAIP3 TNFRSF18 TNFRSF1B TNFRSF21 TNIP1 TOM1 TOR1AIP1 TOR4A TPP2 TPTE TRAF3 TRAPPC11 TRAPPC12 TRAPPC13 TRAPPC8 TRIM37 TRIP13 TSG101 TTC39A TTYH3 TUBGCP5 TUFT1 TXNL1 UBA52 UBA6 UBB UBL3 UGCG UGGT1 UNC13B UQCRQ URB2 USF1 USP4 UTRN UXS1 VAC14 VAMP7 VAT1 VCAM1 VDAC2 VDAC3 VIPAS39 VPS13C VPS37A VPS45 VTI1A VTI1B VTN VWA2 WASF2 WASHC4 WDR1 WDR82 WNK1 WWP2 XPNPEP1 XPR1 YTHDC1 ZBTB21 ZC3HC1 ZCCHC2 ZDHHC18 ZDHHC5 ZFR2 ZMAT3 ZP3 ZW10
Column: pbio.3001057.s020.xlsx-S6_2020_CVI988-Unnamed_2
Caption: between 36% and 84% of a particular sample shared with other samples (S1 Fig, S1–**S6 Data**)  Peptide ligands eluted from class II molecules isolated from bursal B cells from M11 chickens, infected with CVI988 in 2020.(XLSX)  Click here for additional data file

Genes (498): ABCA3 ABCC2 ABCD3 ABCG4 ABHD17B ACAA1 ACAA2 ACKR3 ACOX1 ACP5 ACSL4 ACSL5 ACVR1B ADAM33 ADAMDEC1 ADCY7 ADGRA3 ADORA2A ADSS1 AGPS ANGEL1 ANGPTL4 ANK3 ANKRD50 ANP32E ANTXR2 ANXA11 ANXA2 AP1G1 AP2A2 AP2B1 APOB APOC3 APPL1 ARHGAP1 ARHGAP5 ARHGDIA ARHGEF6 ARID3B ARL8B ARPC2 ARPC3 ASPM ATAD5 ATMIN ATOX1 ATP1B1 ATP6V0A2 ATP6V0D1 ATP8A1 ATRN ATXN1 B2M BANF1 BCAP31 BCAT1 BCL9L BORA BRI3BP C4BPA C8A CALCOCO2 CALR CANX CAP1 CAPG CAPN14 CASKIN2 CBX6 CCL1 CCR5 CCR7 CCR8 CCT6A CD151 CD40LG CD79B CD81 CD83 CDH22 CDHR2 CDK10 CDKN1A CDS2 CEP19 CEP95 CERK CERS5 CFAP45 CHKA CHMP5 CHST7 CIT CKAP5 CLIC2 CMIP CMYA5 CNKSR1 CNNM4 COG3 COL28A1 COPS4 COX7C CPNE1 CR1 CREG1 CSMD2 CSNK1G2 CTPS2 CTSD CTSS CUL1 CXCL8 CXCR5 CYCS DCAF5 DCBLD2 DDX3X DDX6 DENND2C DENND5B DHCR24 DHRS7 DNAH8 DNAJA4 DNAJB12 DNAJB14 DRAM1 DUS1L DYNLT1 DYNLT3 ECE1 EDF1 EEF1B2 EEF1D EEF2K EEPD1 EFL1 EIF5A2 ELOC EPB41 EPC2 EPHA2 ERP44 EVI2A EXOC3L1 F2RL1 FAABTP FAM234A FAR1 FAT1 FBXL7 FHL1 FHOD1 FIGNL2 FLOT1 FLT3 FLT4 FNDC3B FRS3 FTH1 FURIN FYCO1 GABARAPL2 GAPVD1 GCLC GET4 GGH GIMAP6 GLB1 GLIS2 GLMP GLT8D1 GMDS GMPR GNA13 GNAS GNS GOLGB1 GOSR1 GPATCH8 GPR137B GPR4 GRAPL GRB2 GRIK4 GSDME GSK3A GSS GSTO2 GTF2IRD1 GTF3C6 HCK HCN1 HERC2 HGS HHLA1 HIRA HIVEP2 HIVEP3 HNRNPA2B1 HOXD3 HSPA4L HSPA5 HSPD1 HSPH1 HTRA1 IDE IFI27L2 IFI30 IFNAR1 IFNGR1 IFT172 IFT54 IGSF9 IKBIP IL21R IL2RB INPP5D INSR IPO7 IRF5 ITGA4 ITGAD ITGB2 ITSN2 JAK1 KCNAB1 KCNG1 KCNK2 KCNK7 KGD4 KIAA0319L KIDINS220 KIF26A KLC2 KLHL6 LAMC1 LAMP2 LAMP3 LCP1 LGR4 LIPA LIPG LMOD2 LONP2 LPAR5 LPP LRCH3 LRIG1 LRIG2 LRP1B LRRC8C LRRC8D LY75 LYPLAL1 MADCAM1 MAN2A1 MAN2B2 MAP1LC3A MAP1LC3B MAP3K14 MARVELD2 MCOLN3 MFNG MGAT5 MICAL2 MMAA MMP13 MMP15 MNAT1 MOB3A MOSPD2 MT-CO3 MT-ND4 MYBBP1A MYH9 MYO18B NAPG NBR1 NCOA2 NCOA4 NEK9 NOTCH1 NOTCH2 NOTUM NPC1 NSG1 NSMAF NUDT8 NUP133 NUP210 NUP214 NWD2 ODF2L OGA P2RX4 P2RX5 P2RX7 P2RY10 PAIP2 PANK4 PCCA PCNX1 PCSK6 PCYOX1 PDCD2 PDIA3 PDIA4 PEX16 PGAM5 PHF19 PLA2R1 PLBD2 PLD4 PLPPR5 PLXNA1 PNPLA2 POR PPIA PPP2R5E PPT1 PRADC1 PRDX1 PREX1 PRXL2A PSMC3 PSMD11 PSMD14 PSMD2 PSMD6 PSME4 PTPRE PTPRJ PXMP4 QSOX1 RAB10 RAB14 RAB18 RAB1B RAB21 RAB2A RAB35 RAB43 RAB9A RAC2 RAD23A RAD23B RANBP6 RBM19 RC3H2 RCN2 REEP3 REN RETREG2 RGL4 RGS12 RGS3 RHBDF1 RHOH RNF144B RPL10A RPL39 RPL7 RPLP2 RPS17 RPS19 RRS1 RXFP1 RYK SAMM50 SATB2 SCAMP4 SCN11A SEC11A SEC22B SEC24C SEL1L SEMA5A SEMA7A SEPTIN9 SERINC5 SERPINF1 SFT2D2 SGCE SLC12A7 SLC16A1 SLC16A10 SLC1A4 SLC20A1 SLC22A3 SLC23A2 SLC38A1 SLC38A2 SLC39A10 SLC45A4 SLC5A6 SLC61A1 SLC6A14 SMARCAD1 SMC1B SMIM7 SNX11 SOBP SORT1 SOX9 SPINT1 SPOCK1 SPRY1 SRP9 ST3GAL2 STOML1 STUB1 STX12 STXBP5 SYT1 TARS1 TAX1BP1 TBC1D2B TBCEL TBK1 TDRD1 TET2 TEX264 TFIP11 TGM6 THOP1 TIMP3 TKTL1 TLR4 TM9SF2 TM9SF3 TM9SF4 TMED2 TMED5 TMEM132A TMEM132E TMEM168 TMEM192 TMEM33 TMEM59 TMEM79 TMEM87B TMX3 TNC TNFRSF18 TNFRSF1B TNFRSF8 TNIP1 TNNI1 TOGARAM1 TOM1 TOR1AIP1 TOR4A TPCN2 TPP2 TPTE TRAF1 TRAF2 TRAPPC12 TRAPPC3 TRIM55 TRIO TRPC4 TSG101 TSLIG3B TTC39A TTYH3 UBA52 UBE2O UBN2 UGCG UNC5B UQCRB USP4 UST UXS1 VAC14 VAMP7 VASH1 VAT1 VPS13C VPS37C VTI1B VTN WARS1 WASF2 WASHC4 WBP1L WDR1 WDR82 XPNPEP1 XPR1 ZFR2 ZFX ZNF277 ZNF652 ZW10
Column: pbio.3001057.s019.xlsx-S5_2020_RB1B-Unnamed_2
Caption: Peptide ligands eluted from class II molecules isolated from bursal B cells from M11 chickens, infected with RB-1B in 2020.(XLSX)  Click here for additional data file

Genes (331): ABCA1 ABCA3 ABHD17B ACKR3 ACSL5 ACVR1B ADAM33 ADAMDEC1 ADAMTS2 ADCY7 ADGRA3 AGPS AHCTF1 AK1 ANKRD50 ANXA11 AP2A2 AP2B1 APAF1 APOB APPL1 ARHGAP1 ARHGDIA ARMC8 ARPC2 ARPC3 ARPC5L ATL2 ATP1B1 ATP6V0A2 ATP6V0D1 ATP8A1 ATRN B2M B4GALT4 BANF1 BLTP1 BLTP3A BOK BPNT2 BTBD1 CAB39L CALCOCO2 CALR CAP1 CAPN14 CCR5 CCR7 CCR8 CCT6A CD151 CD40LG CD79B CD81 CD83 CDC7 CDS2 CERS5 CFLAR CHMP5 CHST7 CLIC2 CMIP CNIH2 CNKSR1 CNNM4 COL2A1 COX7C CPB2 CTSD CTSS CUL1 CXCL8 CXCR1 CXCR5 CYCS DAGLB DCBLD2 DHCR24 DHRS7 DIS3L DNAJA4 DRAM1 DYNLT1 ECE1 EEF1B2 EEPD1 EFL1 EIF2AK2 EIF5A2 ELOC EPC2 EPRS1 EVI2A FAT1 FOXK1 FTH1 GABARAPL2 GET4 GFRA1 GIMAP6 GLCE GLE1 GLMP GLT8D1 GMPR GNA13 GNS GOLGA7 GPR183 GRB2 GRPR HERC2 HGS HMOX2 HNRNPA2B1 HNRNPU HSPA5 HSPD1 HSPH1 HTRA1 IFI27L2 IFI30 IFNAR1 IFNGR1 IFT54 IKBKE IL21R IL2RB IL7R INPPL1 INSR IPO7 IQGAP3 IRF5 ITGAD JAK1 KAT6B KCNK7 KIAA2013 KIDINS220 KIF26A KLHL6 KRTCAP3 LAMC1 LAMP2 LAMP3 LGR4 LIPA LONP2 LPAR5 LRIG1 LRIG2 LRRC8C LRRC8D LTB4R LY75 MADCAM1 MAN1B1 MAN2A1 MAN2B2 MAP1LC3A MAP1LC3B MARVELD2 MCM8 MGA MGAT2 MGAT5 MLXIP MMD MME MMP15 MNAT1 MOSPD2 MREG MRPL34 MTCL3 MVD MYH9 NAPG NBR1 NCAN NCAPD3 NCOA4 NEK9 NISCH NOLC1 NOP56 NOP58 NOTCH1 NOTCH2 NPC1 NPEPL1 P2RX4 P2RX5 P2RX7 P2RY10 P2RY8 PARP14 PCYOX1 PDE3B PDIA3 PHACTR3 PIK3C2B PIK3CG PLBD2 PLD4 PLXNA1 PLXND1 POR PPIA PPP2R5E PPT1 PRADC1 PRKAR2A PRPF8 PRXL2A PSMC3 PSMD11 PSMD14 PSMD7 PTPRE PTPRJ PTPRQ PXMP4 QSOX1 RAB10 RAB14 RAB1B RAB21 RAB33B RAB35 RAB8B RAB9A RAD23A RAD23B RASA1 RC3H2 RCC2 RCN2 RETREG2 RNASET2 RPL10A RPL32 RPL39 RPS29 RXFP1 RYK SCAMP4 SCFD1 SEC11A SEC24C SEMA3G SEMA5A SEPTIN9 SERINC5 SF3B1 SFT2D2 SGCE SLC15A4 SLC16A1 SLC1A4 SLC23A2 SLC26A5 SLC30A4 SLC38A1 SLC38A2 SLC43A3 SLC46A1 SLC47A1 SLC5A6 SLC61A1 SLC7A1 SLITRK2 SMIM7 SMS SNX11 SORT1 SPART SPINT1 ST3GAL2 STK39 STOML1 STX12 SUN2 SYNJ2BP TAP2 TARS1 TASL TAX1BP1 TBK1 TIMP3 TM9SF3 TM9SF4 TMED5 TMED7 TMEM168 TMEM192 TMEM260 TMEM33 TMEM59 TMEM79 TMEM87B TMX3 TOM1 TOR1AIP1 TPCN2 TPTE TRAF1 TRAPPC12 TRAPPC5 TRPM7 UBA52 UBA6 UGCG UST UXS1 VAC14 VAT1 VAV3 VCL VIM VPS13C VPS16 VTI1B VTN WASF2 WBP1L WDR43 WDR82 XPR1
Column: pbio.3001057.s017.xlsx-S3_2019_RB1B-Unnamed_2
Caption: Peptide ligands eluted from class II molecules isolated from bursal B cells from M11 chickens, infected with RB-1B in 2019.(XLSX)  Click here for additional data file

Paper: PMC8101999
